Paper: PMC6459214
Source: Rummagene, which extracts columns of genes from supplementary tables. Genes are given as human symbols even where the study used another organism, and not in the table's order.

Column: v2.xml-Table-Gene
Genes (8): ERCC2 BRCA1 BARD1 FANCD2 NBN FANCC FANCM PMS2
